Paper: PMC4346873
Source: Rummagene, which extracts columns of genes from supplementary tables. Genes are given as human symbols even where the study used another organism, and not in the table's order.

Column: ijms-16-02913.pdf-4-Gene_Name
Genes (26): SELE, MAPK14, CCL2, AKR1B1, EGFR, CXCL2, ICAM1, IL2, GSK3B, IL10, IL1B, HMGCR, CXCL10, HMOX1, CHUK, BCHE, CD40LG, CDK2, CYP1A2, CXCL8, BIRC5, IL1A, ALOX15, ALOX5, IKBKB, IL6

Column: ijms-16-02913.pdf-5-Gene_Name
Genes (17): PPARD, PLA2G1B, SPP1, MT-CO1, STAT1, CHRM1, MAPK8, PARP1, MT-CO2, JUN, ODC1, NOS3, NFKBIA, RELA, TNF, PPARG, PPARA
